Paper: PMC9597450
Gene lists read by software from the paper's tables and supplementary files (Rummagene). Names were converted to human gene symbols, whatever the organism studied; row order is not kept.

Column: fgene-13-1035977.nxml--Sr; fgene-13-1035977.nxml--Unnamed_0; fgene-13-1035977.nxml--Genotypes
Caption: as shown in (Figure 6); karyotype attributes differed between different genotypes as shown in **Table 7**  Different Karyotype parameters and Karyotype formula for the studied Sesame genotypesG1G2G3G4G5G6
Genes (5): BAG6 C6orf47 CLIC1 GPANK1 PRB3
